Paper: PMC9203605
Source: Rummagene, which extracts columns of genes from supplementary tables. Genes are given as human symbols even where the study used another organism, and not in the table's order.

Column: NIHMS1754544-supplement-Supplemental_Table_3.xlsx-Table_2_IRS_genes-Unnamed_0
Caption: DEGs in lungs were type-I or type-II interferon stimulated genes (ISGs) (Fig. 4E, Table S1–**3**)  Supplementary Table 3: Distribution of Type I interferon stimulated genes (ISGs) in SARS-CoV-2 infected lungs during the course of infection. Normalized counts for Type I interferon stimulated genes (ISGs) within human DEGs are presented. Following numbers of replicates were used in the study: Human genes: Uninfected n=5, 2dpi n=4, 4dpi n=7, 7dpi n=3, 14dpi n=2, 28dpi n=2 biologically independent mice examined over at least 2 independent experiments for all time points. Mouse genes: Uninfected n=5, 2dpi n=4, 4dpi n=9, 7dpi n=3, 14dpi n=4, 28dpi n=2 biologically independent mice examined over at least 2 independent experiments for all time points. Whole tissue lung samples with less than 1% human reads were excluded from human DEG analysis (pre-established criterium). Differential expression analysis was performed with DESeq2 and statistical significance was deemed using Wald test. For IFN-stimulated gene identification, http://www.interferome.org was used with parameters -In Vivo, Homo sapiens -fold change up 2 and down 2
Genes (90): ACE2 AKAP12 AMOTL2 ARHGAP42 ARNT2 BAALC BLNK CACNA1H CAV2 CD200 CD248 CDCA7 COBLL1 COL27A1 COL3A1 COL4A2 CORO2B CRMP1 CRYAB DAB2IP DDR2 DENND5B DKK3 EDIL3 ELN ENAH FGF2 FLNC FRAS1 FRMD6 GPR176 HES4 HSPA1B HTRA1 IFI44L IFITM1 IFITM3 IL6 IRAG2 IRS1 ISG15 KLF12 MAP1B MAP2 MARCKSL1 MEST MET N4BP3 NCALD NCKAP1 NCOA3 NKX2-1 NREP NT5DC2 NT5E PARD3B PARD6G PBX1 PFN2 PHLDB2 PLS3 POC5 PPA1 PTPRD PTPRK RAI14 RALGPS2 RASGRP3 RBMS3 RELN SERPINE2 SFRP1 SLC25A23 SPTBN1 STC2 STRBP SYNE2 SYNPO2 TCF4 TEAD1 TENM2 THSD1 TMEM47 TRAF4 TRIM2 TTC39A TXNDC5 USP18 ZNF33A ZNRF1

Column: NIHMS1754544-supplement-Supplemental_Table_1.xlsx-human_DEGs-Unnamed_0
Caption: human genes and 516 mouse genes that were over-represented in infected lungs (Fig. 4A, **Table S1**)  Supplementary Table 1: Differentially regulated genes (DEGs) in SARS-CoV-2 infected lungs. Normalized counts, foldchanges in infected lungs compared with respect to uninfected mice and adjusted p values are presented for 516 mouse and 285 human differentially regulated genes. Following numbers of replicates were used in the study: Human genes: Uninfected n=5, 2dpi n=4, 4dpi n=7, 7dpi n=3, 14dpi n=2, 28dpi n=2 biologically independent mice examined over at least 2 independent experiments for all time points. Following numbers of replicates were used in the study: Human genes: Uninfected n=5, 2dpi n=4, 4dpi n=9, 7dpi n=3, 14dpi n=2, 28dpi n=2 biologically independent mice examined over at least 2 independent experiments for all time points. Mouse genes: Uninfected n=5, 2dpi n=4, 4dpi n=9, 7dpi n=3, 14dpi n=4, 28dpi n=2 biologically independent mice examined over at least 2 independent experiments for all time points. Whole tissue lung samples with less than 1% human reads were excluded from human DEG analysis (pre-established criterium). Differential expression analysis was performed with DESeq2 and statistical significance was deemed using Wald test
Genes (264): ACE2 ADGRA2 ADGRL2 AEBP1 AFF3 AJUBA AKAP12 AMOTL2 ANGPTL2 ANKRD13B ANXA6 ARHGAP42 ARL17B ARNT2 BAALC BANK1 BICC1 BICD1 BLNK BMERB1 BOC BRSK1 C14orf132 CACNA1H CALD1 CAV1 CAV2 CBX2 CCDC102A CCN2 CD200 CD248 CDCA7 CDH2 CHN1 CIB2 CLDN11 CLIP3 CLMP CNKSR2 CNTNAP1 COBLL1 COL16A1 COL1A2 COL27A1 COL3A1 COL4A2 COL5A1 COL5A3 COL6A3 CORO2B CRMP1 CRYAB CYP7B1 DAB2IP DACH1 DBN1 DDR2 DENND2A DENND5B DKK3 DLG3 DNAH8 DNAJB1 DTX3 DUSP16 DZIP1 EBF1 EBF4 EDIL3 EFEMP2 EFNB2 EHD2 ELN ENAH EPS8L2 FAT1 FBLN1 FBLN5 FBN1 FGD1 FGF2 FKBP10 FLNC FRAS1 FRMD6 FSCN1 FSTL1 FUBP1 GDF11 GJC1 GLCCI1 GNG11 GNG4 GPC1 GPR176 H2BC14 HES4 HMCN1 HOXB3 HSPA1B HSPG2 HSPH1 HTRA1 HTRA3 IFI44L IFITM1 IFITM3 IGFBP3 IL6 INPP5A IRAG2 IRS1 ISG15 ITGA11 ITGBL1 JAM2 JCHAIN KIAA0408 KIF26B KLF12 KRT7 LAMA3 LAMB1 LBH LMCD1 LMO7 LOXL2 LRP6 LRRC15 MAGED1 MAGI1 MAGI2 MAGI3 MAP1B MAP2 MAP6 MARCKSL1 MCAM MCC MEIS2 MEIS3 MEST MET MEX3A MLLT11 MOXD1 MTCL1 MXRA5 MXRA8 MYO1B N4BP3 NBL1 NBPF26 NCALD NCKAP1 NCOA3 NDN NEO1 NES NFATC4 NHERF2 NKD1 NKX2-1 NOVA2 NREP NRSN2 NT5DC2 NT5E NXN OCIAD2 P3H4 PALM PARD3B PARD6G PAWR PBX1 PEG10 PFN2 PHLDB2 PIEZO2 PIKFYVE PLEKHG1 PLS3 PLXNB1 POC5 PPA1 PTPRD PTPRG PTPRK PTPRS PUM3 PXDN PYCR1 RAI14 RALGPS2 RARRES2 RASGRP3 RBMS3 RBPMS RELN RHOJ ROS1 SALL2 SEMA3F SERPINE2 SERPINF1 SFRP1 SFXN1 SGCB SH3RF3 SIGLEC6 SIX5 SLC16A2 SLC25A23 SLC4A3 SLIT2 SMARCA1 SOX5 SOX7 SPATS2 SPEG SPRY4 SPTBN1 STC2 STRBP SULF1 SYNE2 SYNPO SYNPO2 TANC1 TCF4 TEAD1 TEAD3 TENM2 TENM3 TET1 THSD1 THSD4 THY1 TMEM178B TMEM204 TMEM47 TP63 TPM2 TRAF4 TRIM2 TTC39A TXNDC5 TYRO3 USP18 VANGL2 WASF3 YAP1 ZC3H8 ZCCHC7 ZDBF2 ZEB1 ZFYVE9 ZNF33A ZNF507 ZNF608 ZNF827 ZNRF1
